Gene lists read by software from the paper's tables and supplementary files (Rummagene). Names were converted to human gene symbols, whatever the organism studied; row order is not kept.

Genes (6): JAK1, STAT6, IL4, IL10, MRC1, CD86
Column: ADVS-12-2415886-s001.docx-0-Primer

Paper: PMC12140330
